Gene lists read by software from the paper's tables and supplementary files (Rummagene). Names were converted to human gene symbols, whatever the organism studied; row order is not kept.

Genes (20): C1QB C3AR1 CD14 CD163 CD209 CSF1 DPYSL2 FGL2 KCTD12 LGMN LY96 MMD MPEG1 MS4A6A MS4A7 RNASE1 TNS3 TPP1 TYROBP VSIG4
Column: fonc-11-609334.nxml--ID
Caption: . The M2 macrophage proportion correlations (GSE31189) for these 20 factors are shown in **Table 3**  The correlation of intersecting genes with M2 macrophages in TCGA-BLCACD163VSIG4CSF1MS4A6AMPEG1FGL2CD14TNS3RNASE1CD209C3AR1MS4A7C1QBDPYSL2LGMNMMDKCTD12TYROBPTPP1LY96

Paper: PMC8019942
